Gene lists read by software from the paper's tables and supplementary files (Rummagene). Names were converted to human gene symbols, whatever the organism studied; row order is not kept.

Genes (5): CLN3 CLN6 MFSD8 PPT1 TPP1
Column: main.nxml-Table_1-Gene_Affected; main.nxml-Table_2-Gene

Paper: PMC11980625
